Gene lists read by software from the paper's tables and supplementary files (Rummagene). Names were converted to human gene symbols, whatever the organism studied; row order is not kept.

Genes (787): A2ML1 ABCA10 ABCA7 ABCC9 ACACA ACACB ACE ACTL7B ADA2 ADAM2 ADAM29 ADAMTS13 ADAMTS5 ADAMTSL1 ADAMTSL3 ADGRE2 ADGRF5 ADGRL4 ADH6 ADM ADRA1A AGBL1 AGBL2 AGO1 AGXT2 AICDA AKR1E2 ALDH1A2 ALOX5AP ALPI ALX1 AMPD3 AMY2B ANGPTL3 ANKRD62 ANKUB1 ANXA2R AP1M2 APOBEC1 APOL5 AQP8 ARHGAP25 ARHGAP44 ARHGEF33 ARMC3 ARMH4 ARRDC5 ASB17 ATP11B AXIN2 B4GALNT2 B4GALT7 BABAM2 BANP BARHL1 BCAS3 BCL2L11 BDNF BICDL1 BNIP1 BOC BPTF BRDT BTNL8 C11orf87 C12orf76 C17orf67 C1QL2 C1QTNF7 C2 C20orf173 C4BPA C4BPB C8orf89 CABP1 CACNA1C CAGE1 CALHM6 CAMSAP3 CAPN11 CAPN14 CAPZA3 CASP10 CASP8 CATSPERZ CBX4 CCDC144A CCDC190 CCDC30 CCDC69 CCDC74B CCDC91 CCN6 CCNY CCR3 CCR4 CD14 CD22 CD37 CD69 CDH3 CELSR3 CEP126 CERKL CFAP20DC CFAP221 CFAP52 CFAP91 CFHR2 CHAT CHIT1 CHODL CHRNA3 CLASRP CLCA1 CLCN7 CLDN11 CLDN18 CLDN5 CLDN8 CLEC10A CLEC14A CLEC2A CLEC4C CLEC9A CLIC5 CLPS CLSTN3 CNGA1 CNIH3 CNR1 COL14A1 COL18A1 COL24A1 COL2A1 COL4A4 COPS7B CORO6 COX7B2 COX8C CPNE8 CR2 CRB3 CSF1R CSH1 CST11 CST4 CSTL1 CTAGE1 CTDSP1 CTSV CUL7 CXCL12 CXCR4 CYP11A1 CYP11B2 CYP26B1 CYP46A1 DBX1 DCAF4L1 DCST1 DCST2 DDAH2 DDI1 DDN DDR1 DEFA4 DEFB136 DGKE DHRS2 DHRS9 DLEC1 DLG2 DLX1 DMRT1 DMRT2 DMRTA2 DNAH10 DNAH12 DNAH17 DNAH3 DNAH8 DNAJB7 DOCK5 DOCK8 DOHH DPEP2 DPPA2 DPPA3 DPRX DRC9 DRICH1 DSC3 DSG1 DSG3 DSP DUSP10 DUSP22 DYNLT5 EFCAB6 EFNA3 EGR3 ELMO1 EML2 EML5 ENC1 ENPP2 EOMES EPCAM EPHX2 ERAP1 ERG ERGIC1 ERVV-1 ESAM ESR1 ESR2 ESRRG ESYT3 EVX2 EXOC2 F2RL1 FAM149A FAM163A FAM194C FAM209A FAM209B FAM20A FAM25C FASTKD4 FAT2 FAT4 FBF1 FBXL13 FBXW9 FCAMR FDXR FERD3L FERMT1 FEZF1 FGF12 FHL2 FLNC FLT1 FLT3 FNDC1 FOXC2 FOXG1 FOXI2 FOXL1 FRAS1 FRAT1 FRMD1 FRMD4A FRMPD2 FRZB FUT4 FUT5 FZD10 FZD2 FZD7 GARIN4 GARIN6 GATA3 GATA4 GBP7 GCM1 GCM2 GCNT1 GCNT2 GCNT7 GCSAML GDA GDAP1L1 GFI1 GIMAP7 GJB2 GK2 GLB1L GLP2R GML GNAI2 GNAT3 GNGT1 GNLY GPC6 GPR141 GPR19 GPR25 GPR62 GPR65 GPRC5C GRAMD1A GREB1 GRIP1 GRM6 GSDMB GSDMC GSN GSX2 H1-3 H1-5 H2AC1 H2AC16 H2BC1 H2BC10 H2BC13 H3-4 H3C10 H3C6 H3C8 HAND2 HAVCR1 HCLS1 HES3 HEXB HHLA2 HIPK4 HNF4G HORMAD1 HOXA1 HOXA7 HOXB3 HOXB4 HOXB5 HOXB6 HOXC5 HOXD1 HOXD3 HOXD4 HP HRAS HS3ST3B1 HSP90AA1 HSPA2 HTR1A HTR3D HTR7 HYDIN IDO2 IFNL4 IFNW1 IFT80 IGF2BP3 IGLL1 IGSF23 IGSF5 IL10 IL12RB2 IL17F IL18BP IL18R1 IL18RAP IL1R1 IL1R2 IL1RN IL22 IL23R IL2RA IL31 IL31RA IL33R IL34 IL37 IL5RA ILDR1 INPP4B IRAG1 ISL1 ITGA2B ITPRID1 KALRN KAZALD1 KCNJ1 KCNJ3 KDM2A KDM2B KDM8 KIF4B KIF6 KL KLF14 KLF17 KLF4 KLRD1 KNG1 KPNA7 KRT35 KRT36 KRT37 KRT75 KRT82 KRTAP17-1 KRTAP19-3 KRTAP19-5 KRTAP19-6 KRTAP24-1 KRTAP26-1 KRTAP6-2 KRTAP8-1 KRTDAP KYNU L1TD1 L3MBTL1 LAMA1 LAMB1 LBX1 LCP1 LEF1 LHX1 LHX6 LHX8 LHX9 LIPF LMO7 LMX1A LOXHD1 LPAR3 LRAT LRBA LRRC18 LRRC30 LRRC3B LRRC3C LRRC56 LRRIQ4 LSM12 LTBP2 LVRN LY6G6C MAB21L2 MAB21L3 MAK MAL MAP3K13 MAP3K21 MAP3K9 MARCHF8 MCHR2 MCTP1 MDFI MEIOSIN MEN1 MEOX2 MET MFAP5 MFSD2B MGA MGAM MGAT4D MME MMP1 MMP23B MMP26 MN1 MOGS MROH8 MSR1 MT1HL1 MTA3 MTFR1 MTNR1B MTUS2 MYG1 MYH13 MYOCD MYRIP MYZAP NAA11 NACA2 NAGPA NANOGNB NAPSA NAT1 NBEA NBPF12 NETO2 NEUROD1 NFYC NKAIN2 NKX2-6 NLRC3 NLRP10 NLRP2 NLRP3 NLRP7 NODAL NPEPPS NPM2 NR1I3 NR2E1 NR2F6 NR5A2 NRG3 NRN1 NSD1 NTF3 NUCB2 NUP210L NUTM1 ODAD2 ODAD3 ODF1 OLIG3 ONECUT1 OOSP2 OR10G4 OR11A1 OR12D2 OR2A12 OR2A7 OR2AE1 OR2AG2 OR2K2 OR2Y1 OR4D5 OR4D9 OR51I2 OR5C1 OR6C75 OR6M1 OR8B2 OR8B4 OSR2 OTOA OTP OTX1 PAX1 PAX6 PAX9 PCBP3 PCDHGC4 PCED1B PDE11A PDE4A PDE6C PDGFA PDPR PDZD2 PEAR1 PHC3 PHOX2B PIK3AP1 PIK3CD PITX2 PIWIL4 PKLR PLB1 PLCXD3 PLCZ1 PLEKHA7 PLEKHG4B PLIN4 PMPCB PNLIP POFUT2 POLR2M POM121L12 POSTN POTEF PPEF2 PPP1R14D PPP2R2A PRAME PRAMEF12 PRDM13 PRDM6 PRKAR1B PRKCQ PRMT8 PROB1 PRR15 PRR18 PRSS50 PTCRA PTER PTGER4 PZP QPCT QTGAL RAB11FIP1 RAB19 RAB34 RASSF1 RBFOX1 RCAN3 RCN1 REC114 RFPL2 RFX4 RFX8 RIPK4 RMDN2 RMND5B RNASE10 RNASE11 RNASE12 RNF148 RNF17 RNF183 RNF220 ROPN1B RPGRIP1 RREB1 RRP1 RSPO2 RYR2 SACK1B SACK1H SAMD3 SART3 SATB2 SCGB2A1 SCNN1A SCP2D1 SDR42E1 SELE SEMA6B SERPINA10 SERPINB13 SERPINB5 SERPINC1 SFMBT2 SHH SHISA7 SHISAL2B SHOX2 SIM1 SIX6 SKOR1 SKOR2 SLC16A11 SLC16A5 SLC17A2 SLC18A3 SLC22A12 SLC25A23 SLC25A26 SLC25A31 SLC27A6 SLC2A14 SLC2A9 SLC35G3 SLC3A1 SLC5A1 SLC68A1 SLC6A16 SLC6A2 SLC6A20 SLC6A4 SLCO1B3 SMCO1 SMIM31 SNRPC SP8 SPATA21 SPATA31G1 SPATA7 SPIC SPINT2 SPIRE1 SPTB SPTBN1 STAG3 STATH STEAP2 STK17B STK3 STX8 SULF1 SULT1A1 SUN3 SYCP2L SYTL1 TAAR8 TACC2 TACSTD2 TAF6 TAFA4 TARP TAS2R31 TAS2R40 TBR1 TBX18 TBX20 TBX5 TBXT TCEA3 TCP10L TDRD9 TEC TEKT5 TENM3 TERB2 TES TESPA1 TEX101 TFAP2A TFAP2B TFCP2 TGFBR3L THNSL2 THOC5 THSD4 THSD7B TIMD4 TM4SF19 TMC5 TMCO6 TMEM150B TMEM204 TMEM45A TMEM45B TMEM59 TMPRSS12 TMPRSS3 TNFAIP6 TNFAIP8 TNFRSF11A TNFRSF17 TNFRSF9 TNFSF11 TNIP3 TNS4 TOX2 TPD52L1 TRABD2A TRH TRIM22 TRIM59 TRIML1 TRIML2 TRPV6 TSNAXIP1 TSPO2 TTC22 TTN TUBG2 TXNRD1 TYR UBAC2 UBR4 UCN UGT1A10 UGT1A6 UGT1A7 UGT1A9 UQCRHL VAX1 VHLL VIPR1 VPS25 VWA3A WASHC2C WDFY4 WDR90 WDR93 WNK4 WNT2B WNT6 WRAP73 WT1 WWTR1 XPNPEP3 YAP1 YARS1 ZAN ZAR1L ZBED2 ZFHX4 ZFP2 ZFP64 ZIC4 ZIC5 ZNF117 ZNF215 ZNF462 ZNF541 ZNF562 ZNF600 ZNF662 ZNF7 ZNF705A ZNF761 ZNF80 ZP2 ZP3
Column: vdae023_suppl_supplementary_table_s4.xlsx-Sheet1-DIPG-727

Genes (785): ACAD8 ACBD3 ACIN1 ACSM4 ACTL7B ACTR8 ADAM2 ADAM29 ADAMDEC1 ADAMTS13 ADGRF5 ADGRL4 ADH6 ADIPOR1 ADM ADRA1A ADSL AGA AGAP2 AGXT2 AKR1C3 AKT3 ALOX12 ALX1 AMPD3 AMY2A ANAPC4 ANK2 ANKRD10 ANKRD33B ANKS3 ANKUB1 ANXA2R AP2A2 APOBEC1 APOM ARHGAP17 ARHGAP44 ARHGDIB ARID1A ARSI ASB17 ATOH1 ATP5IF1 ATP8B4 ATXN2L AXDND1 AXIN2 BABAM2 BAK1 BANP BAP1 BARHL1 BARHL2 BCAS3 BCL11A BCL6 BCLAF1 BCR BMERB1 BNIP1 BOC BPTF BRK1 BTNL8 C12orf76 C1QTNF7 C2 C4BPB C6 C9orf57 CA5A CABS1 CAMK2G CAPRIN2 CAPZA3 CASP10 CASP2 CATSPERZ CC2D1B CCDC85C CCL20 CCN6 CCND2 CCNH CD34 CD37 CD69 CDH19 CDKN2A CDKN3 CDS2 CEP95 CFAP141 CFAP20DC CFHR1 CFHR2 CHD8 CHFR CHODL CLASRP CLCA1 CLCN7 CLDN5 CLEC2A CLEC4C CLPTM1L CNN2 CNOT3 COG5 COL21A1 COL24A1 COL6A3 COPS7B CORO6 COX7B2 COXFA4L2 CPAP CPNE4 CPNE8 CPSF6 CR2 CREM CRMP1 CRP CTDSP1 CTDSP2 CUL4A CUL7 CXCL1 CXCL12 CXCR4 CYB5R2 CYP11A1 CYP26B1 CYP2D6 CYP2E1 CYP4B1 CYREN DAPP1 DBX1 DCLRE1C DDAH2 DDB2 DDR1 DDX55 DEAF1 DEFA4 DENND4C DGCR8 DHX15 DLX1 DLX5 DLX6 DMP1 DMRTA2 DNAH14 DNAH5 DNAJB7 DNAJC22 DNAJC8 DNASE1L2 DOCK8 DPEP2 DPPA2 DPPA3 DPRX DPT DSC3 DUS4L DUSP10 DUSP22 DVL2 DVL3 DYNC2I1 EBF2 EBF3 EGR3 EHD1 EIF2A EIF3A ELOVL7 ELP3 EMC1 EMX1 EMX2 ENC1 ENY2 EPB41L4B EPN2 EPS15 ERCC3 ERG ERGIC1 ERVV-1 ESR1 ESR2 ESRP2 ESRRG ETF1 EVA1B EVX2 FAM107B FAM149B1 FAM209A FAM209B FAM81B FASTKD4 FAT4 FBF1 FBRS FBXL13 FBXL5 FBXO10 FBXO42 FBXW11 FBXW9 FCRL1 FERD3L FEZF1 FEZF2 FLAD1 FLI1 FLNC FLOT1 FNDC1 FOXB2 FOXD3 FOXD4L1 FOXG1 FOXL1 FRAT1 FRMD4A FTMT FUS FZD1 FZD10 FZD2 GAD1 GADD45G GATA3 GBA2 GBP7 GBX2 GCFC2 GCM1 GCM2 GCNT1 GCNT2 GCSAML GDA GFI1 GGN GIMAP7 GK2 GNAT3 GPR65 GPRC5B GSC GTF2H5 GUCA1C H2AC1 H2AC16 H2BC1 H2BC13 H3C10 HBE1 HBG1 HDAC9 HES3 HES4 HES5 HEXB HMCN1 HMX3 HNF4G HNRNPC HNRNPL HNRNPM HOXA1 HOXA13 HOXA4 HOXA5 HOXB3 HOXB4 HOXB8 HOXC4 HOXD1 HOXD13 HOXD3 HOXD4 HOXD8 HOXD9 HPS3 HRAS HSF4 HSP90AA1 HSP90AB1 HTR3D HTR3E HYAL4 HYDIN IAPP IDO1 IFI16 IGDCC4 IGF2BP1 IGSF23 IKBKB IL10 IL17F IL18BP IL18RAP IL23R IL31RA IL37 INSIG2 INSL4 INSYN2A INTS3 IPO11 IQCF1 IQCF5 ISG20 ITIH2 ITK KAT14 KAZALD1 KCND2 KCNN1 KCTD15 KEL KIF2B KLF2 KLHDC3 KLHL18 KMT2C KMT2E KPNA7 KRT16 KRT27 KRTAP17-1 KRTAP19-3 KRTAP19-5 KRTAP19-6 KRTAP20-3 KRTAP20-4 KRTAP21-3 KRTAP24-1 KRTAP26-1 KRTAP4-6 KRTAP6-2 KRTAP8-1 KRTAP9-2 KRTDAP KXD1 KYNU LAIR1 LARS1 LEF1 LEUTX LHX1 LHX6 LHX8 LHX9 LINGO2 LIPF LMNTD1 LMO7 LOXHD1 LRBA LRRC3B LRRFIP1 LSM12 LTB4R LUC7L LY6G5B MAB21L2 MAFB MAN1C1 MARF1 MCAM MCF2L MCOLN3 MDFI MEOX2 MET METTL3 MEX3A MFF MGAM MME MMP1 MMP12 MMP26 MORC1 MPDU1 MROH2B MRPL36 MRPS16 MS4A12 MS4A15 MS4A3 MSH2 MSR1 MT1HL1 MTMR14 MTO1 MTUS2 MUSK MYB MYG1 MYH1 MYOCD NAA11 NABP1 NACA2 NADK NANOGNB NAT1 NBEA NCKAP5L NDUFS3 NDUFS6 NETO2 NFATC4 NFIX NKAIN2 NKX1-2 NKX2-2 NKX2-4 NKX2-5 NKX6-1 NLRP2 NLRP3 NLRP7 NOP53 NPC1 NR2E1 NR5A2 NRBF2 NRG1 NRN1 NSD1 NUTM1 NYNRIN OCM2 OOSP2 OPRM1 OR10G2 OR10G4 OR10P1 OR11A1 OR13C3 OR13C8 OR13D1 OR1S1 OR2A12 OR2AE1 OR2C3 OR2G2 OR2G3 OR2K2 OR2T11 OR2Y1 OR4D11 OR4D6 OR4D9 OR51B5 OR51D1 OR51E1 OR51E2 OR51F1 OR51I2 OR52A5 OR52N4 OR52N5 OR5A2 OR5AP2 OR5K4 OR6C6 OR6C75 OR6F1 OR6K2 OR6M1 OR6N2 OR7G2 OR8B2 OR8B4 OR8B8 OR8H1 OR9A2 OR9A4 OSR1 OSR2 OTOL1 OTP OTUD3 OTX1 PACSIN3 PAFAH1B1 PATE1 PAX6 PAX7 PAX9 PCBP2 PCCB PCIF1 PDE11A PDGFA PDPR PDX1 PFKFB3 PFN2 PGK2 PGR PHAF1 PHC3 PHF12 PHGDH PHOX2B PIGR PIK3AP1 PITX1 PITX2 PLCZ1 PLD3 PLEKHG4B PMP22 PMPCA PMPCB PMS1 PMS2 PNLDC1 POLH POM121L12 POTEF POU4F2 PPBP PPDPFL PPIE PPP1R12A PPP1R14D PPP1R3A PPP2R1A PPP2R2A PPP2R5D PRAMEF12 PRDM16 PRDM6 PRDM8 PRKACA PRKCG PRLR PROCA1 PRPH PRR27 PSG8 PSMB1 PSMB4 PTCD3 PTCHD4 PTER PTK2 PTPMT1 PTPRB PTPRM PUM1 QTGAL RAB11FIP1 RAB32 RAB34 RAB43 RANBP1 RASSF10 RASSF2 RBBP5 RBBP6 RBFOX3 RBM17 RBM39 RBM46 RBM5 RC3H2 RCAN3 RCN1 RELA REP15 RFX4 RGMA RGS20 RHAG RIOK1 RIPK4 RNASE11 RNASE12 RNF167 RNF17 RPE RPGRIP1 RPL5 RPP25 RREB1 RTKN RUNX2 RUNX3 RUSF1 RYR2 SACK1B SAMD11 SAMD3 SART3 SATB2 SDHA SELE SELP SERAC1 SERPINB13 SERPINB3 SERPINB4 SERPINB5 SERPINB7 SERPINE2 SETD5 SH3D19 SHH SHISA7 SHISA9 SHOX2 SIM1 SIM2 SIX1 SIX5 SIX6 SKAP2 SKOR1 SKOR2 SLC16A11 SLC25A16 SLC25A31 SLC27A6 SLC2A4RG SLC30A5 SLC35G3 SLC3A1 SLC6A16 SLC6A20 SLC9C2 SLCO1B3 SLCO6A1 SNRNP200 SOX17 SP8 SP9 SPATA25 SPATA7 SPIC SPIRE1 SPRR2A SRCAP SSTR4 STAG3 STARD13 STATH STEAP2 STK17B STK3 SUB1 SUN3 SYNPO2L SYT17 TAF1L TAL1 TBR1 TBX20 TBX3 TCF7L1 TCF7L2 TENM3 TES TET1 TEX101 TFAP2A TFAP2B TFAP2C TGFBR3L THADA THSD7B TIMD4 TJP1 TLX3 TM4SF19 TMCO6 TMEM184A TMEM200B TMEM204 TMEM45B TMEM59 TMEM89 TMPRSS11A TMPRSS15 TMPRSS3 TNFAIP6 TNFRSF17 TOX2 TPD52 TPM3 TRABD2A TRIM22 TRIM34 TRIM58 TRIML1 TRIML2 TRPM6 TRPV5 TSACC TTC3 TTN TUBG2 TUSC3 TVP23B TWIST1 TYW1 UBAC2 UBE2J2 UBQLNL UBR4 UCP2 UGT1A10 UGT1A6 UGT1A7 UGT1A9 UGT3A1 ULBP1 UNCX UPF1 USP19 UTP4 VARS2 VNN1 VPS37B VSX1 WASHC2C WDR82 WDR91 WFDC2 WIPI2 WNK4 WNT7B WT1 WTAP WWTR1 XPNPEP3 XRRA1 YARS1 YY1AP1 ZAN ZBED2 ZBTB18 ZC3H14 ZC3H18 ZFHX3 ZFHX4 ZIC1 ZIC2 ZIC4 ZIC5 ZNF114 ZNF142 ZNF213 ZNF24 ZNF302 ZNF335 ZNF384 ZNF407 ZNF445 ZNF586 ZNF638 ZNF7 ZNF732 ZNF766 ZNF821 ZP2 ZSCAN23 ZSWIM8
Column: vdae023_suppl_supplementary_table_s4.xlsx-Sheet1-DIPG-728

Genes (793): AADAC ABCC1 ABCC9 ABCF2 ACACA ACAD9 ACBD3 ACIN1 ACSS3 ACTA1 ACTL10 ACTL7B ACTR8 ADAM2 ADAMTS13 ADAMTS5 ADGRF5 ADM ADRA1A ADSL AFDN AGA AGXT2 AIFM2 AKR1A1 AKR1C3 AKR1E2 AMBRA1 AMN AMPD3 AMY2B ANGPTL3 ANK2 ANKRD30BL ANKRD36 ANKRD6 ANKRD61 ANKS3 ANKUB1 ANXA2R AP1M2 APBB1IP APLP2 APOBEC1 APTX ARFGEF1 ARHGAP17 ARHGAP44 ARHGEF33 ARK2C ARPC2 ARSI ASB17 ATF3 ATG4B ATP10B ATP11B ATP2A1 ATP2B4 ATP9B ATXN2L AXIN2 B4GALT7 BABAM2 BAG3 BAIAP3 BAK1 BANP BAP1 BAZ2B BBOF1 BBS1 BCL11B BCL6 BCL6B BNC2 BNIP1 BNIP3L BOC BPTF BRD9 BTNL8 C11orf87 C1QTNF7 C2 C4BPA C4BPB C9orf57 CACNA1E CAMTA1 CAPN11 CAPRIN2 CARD8 CASP10 CASP2 CASP8 CATSPERB CATSPERH CATSPERZ CBX4 CC2D1B CCDC122 CCDC69 CCDC82 CCDC91 CCL20 CCN6 CCNL2 CCNY CD14 CD37 CDK5RAP2 CDS2 CES3 CFAP20DC CFAP52 CGB7 CGB8 CHAT CHD8 CHODL CINP CLDN11 CLDN5 CLDN7 CLDN8 CLEC14A CLEC2A CLEC4C CLIC5 CLIP1 CLPS CLRN1 CNDP2 CNGA1 CNMD CNN2 CNOT10 CNOT3 CNTNAP4 COL24A1 COL6A3 COP1 COPS5 COPS7B COX7B2 COX8C COXFA4L2 CPAP CPNE5 CPNE7 CPT1A CR2 CRACR2B CREM CRYBA2 CST11 CTAGE1 CTDSP1 CUBN CUL2 CUL4A CUL7 CWC22 CXCR4 CXXC5 CYP11A1 CYP26B1 CYP4B1 DAPP1 DCC DCLRE1C DDB2 DDN DDR1 DDX11 DDX4 DGCR8 DHRS9 DHX15 DHX9 DLEC1 DNAH12 DNAH3 DNAH8 DNAJB7 DNAJC22 DNMT1 DOCK5 DOCK7 DOCK8 DPEP2 DPPA2 DPPA3 DQX1 DRC9 DSG1 DUSP10 DUSP22 DVL2 DVL3 EDRF1 EFNA3 EFS EIF2A EIF3D EIF3E EIF5B ELAC2 ELP1 EMC1 ENAH ENC1 EPB41L2 EPB41L5 ERCC3 ERG ERVV-1 ESAM ESR1 ESR2 ETF1 ETV1 EVA1B EXOC2 EXOSC9 FAM149B1 FAM167A FAM193A FAM193B FAM209A FAM209B FAM234A FASTKD4 FAT4 FBF1 FBLN7 FBXL13 FBXL5 FBXO10 FBXO11 FBXW11 FBXW9 FCAMR FCHSD1 FERD3L FGF12 FKBP15 FLAD1 FN1 FOXB1 FOXC2 FOXD4L1 FOXL1 FRAT1 FRMD4A FRMD4B FUS FUT5 FYRD1 FZD10 FZD2 G3BP1 GARIN4 GARNL3 GBA2 GBP7 GCFC2 GCM1 GCNT1 GCNT2 GCNT7 GCSAML GDA GDNF GFRA2 GGN GGT7 GIMAP7 GJB2 GK2 GLB1L GNAT3 GNG2 GON4L GPATCH2 GPBP1 GPBP1L1 GPR141 GPR19 GPR62 GPR65 GPRC5B GRAMD1A GRAMD1B GRB7 GSDMC GSN GSX2 GTF2F1 H1-3 H2AC1 H2AC15 H2AC16 H2BC1 H2BC10 H2BC13 H2BC15 H2BC18 H3C10 H3C13 H3C6 H3C8 HAVCR1 HCLS1 HECTD3 HES3 HES7 HEXB HHLA2 HNRNPC HNRNPL HNRNPM HOXA1 HOXA6 HOXB3 HOXB5 HOXC5 HOXD1 HOXD3 HP HPS3 HRAS HSF4 HSPA2 HTR3D HYDIN IDO2 IFNL4 IFNW1 IK IL12RB2 IL18R1 IL18RAP IL1R1 IL1RN IL23R IL2RA IL31RA IL33R IL37 IL5RA INPP4B INSL4 INSRR IPO11 IPO13 IRAG1 ITPR1 ITPRID1 IVNS1ABP KAT14 KAZALD1 KCNG3 KCNJ3 KCNN1 KDM2A KDM2B KDM4E KHDC1L KHDC3L KIAA0408 KIAA1217 KIDINS220 KIF13A KIF23 KIF2B KIF4B KIF6 KLF4 KLHDC4 KLHL12 KLHL18 KLRD1 KMT2E KNG1 KPNA7 KRT36 KRT82 KRTAP19-5 KRTAP19-6 KRTAP9-2 KYNU LACC1 LAMP5 LARS1 LCP1 LDHA LECT2 LEUTX LIN28A LIPF LMNTD1 LOXHD1 LRAT LRBA LRRC56 LRRIQ4 LRRTM1 LSM12 LTBP2 LUC7L LVRN LY6G6C LYG1 LYG2 MAB21L2 MACROD2 MAK MAL MAP3K13 MAP3K7CL MARCHF8 MARF1 MARK4 MBP MCOLN3 MCTP1 MDFI MED25 MEIOSIN MEP1A MEPE METTL3 MGAM MISFA MKRN1 MLANA MMP1 MN1 MOGAT1 MON2 MOXD1 MROH8 MRPL36 MS4A12 MSR1 MT1HL1 MTA3 MTFR1 MTMR14 MTO1 MTUS2 MUSK MYB MYH13 MYO15B MYOCD MYSM1 MYZAP N4BP2L2 NAA11 NACA2 NAGPA NANOGNB NAPSA NAT1 NBAS NBEA NBPF12 NBPF15 NCOA6 NDUFS6 NEB NEDD4L NETO2 NEXN NFATC2IP NHLH2 NIPAL3 NIPBL NKAIN2 NLRC3 NLRP2 NLRP3 NLRP7 NOP53 NPC1 NPM2 NRN1 NSD1 NSD2 NTRK1 NUP188 NUP210L OOEP OOSP2 OR10G4 OR11A1 OR2A12 OR2AE1 OR2AG2 OR2K2 OR2Y1 OR4D9 OR52W1 OR6C75 OR6M1 OR8B2 OTX1 PABPC1L PARP15 PARPBP PAX6 PBRM1 PCBP2 PCED1B PCIF1 PCM1 PDCD1LG2 PDE11A PDE3A PDE6C PDGFA PDPR PEX11A PHAF1 PHC3 PHF10 PHF2 PHOX2A PHOX2B PIGR PIGS PJVK PKD2 PLCG1 PLCL2 PLIN2 PLIN4 PMPCA PMPCB PMS1 PMS2 POLA2 POLH POM121L12 PON1 PON3 POSTN POTEF PPBP PPEF2 PPIE PPP1R12A PPP1R14D PPP2R1A PPP2R2A PPP2R5D PPP6R3 PRAME PRDM12 PRDM8 PRH2 PRKD3 PRMT7 PROCA1 PRPF40B PRR15 PRR18 PRSS53 PTCD3 PTER PTK2 PTPRB QTRT2 RAB11FIP1 RAB32 RALGDS RASAL2 RASSF2 RBM22 RBM39 RCAN3 REC114 RGS20 RILP RIMS1 RIOK1 RIPPLY3 RMDN2 RMND5B RNASE10 RNASE11 RNASE12 RNF148 RNF167 RNF17 RNF207 ROBO3 RPGRIP1 RPP25 RREB1 RRN3 RRP1 RSPH6A RUBCN RUSF1 RYR2 SACS SAMD11 SAMHD1 SAP130 SART3 SCP2D1 SDHA SDR42E1 SEC16A SELE SEMA4D SERPINA10 SERPINB13 SFRP2 SFXN5 SHISA7 SIX5 SKOR1 SLC13A5 SLC14A2 SLC16A11 SLC25A23 SLC25A52 SLC2A9 SLC30A5 SLC35E2B SLC3A1 SLC6A16 SLC6A20 SLC9C2 SLCO1B3 SLTM SMCO1 SMYD3 SNIP1 SNRNP200 SOS1 SOX18 SP9 SPATA21 SPATA22 SPIDR SPIRE1 SPMIP10 SSH1 ST7L STAG3 STEAP2 STX8 SULT2A1 SUN3 SUPT5H SYCP2L SYNE2 SYNGR3 TACC2 TAF6 TAF8 TAFA4 TANC2 TARM1 TARP TAS2R40 TBC1D5 TBL3 TBXT TCP10L TDRD9 TEAD3 TEKT5 TES TEX101 TGFBR3 TGFBR3L THADA THOC5 THSD7B TIMD4 TLX2 TMC5 TMCO6 TMEM150B TMEM163 TMEM171 TMEM200B TMEM33 TMEM59 TMEM89 TNFRSF17 TNFSF14 TNP2 TNRC6A TOX2 TRABD2A TRIM22 TRIM34 TRIM43B TRIM72 TRIML1 TRIML2 TRMT1 TRMT44 TRPM6 TRPV6 TSNAXIP1 TSPYL5 TTC3 TTLL5 TTN TTPAL TUBG2 TUBGCP5 TUSC3 UBA6 UBAP2 UBE2J2 UBR4 UCN UGT1A10 UGT1A6 UGT1A7 UGT1A9 UHRF2 UNC5D UQCRHL UROS USP17L4 USP19 USP36 USP42 UTP14C UTP4 UVRAG VAMP4 VARS2 VPS16 VPS25 WAPL WASHC2C WDFY4 WDR91 WDR93 WFS1 WIPI2 WNK4 WNT6 WNT7B WWTR1 XPNPEP3 XRRA1 YAP1 YARS1 YY1AP1 ZC3H14 ZIC1 ZMAT2 ZMYM2 ZMYM5 ZNF114 ZNF117 ZNF142 ZNF202 ZNF266 ZNF292 ZNF410 ZNF534 ZNF562 ZNF586 ZNF611 ZNF638 ZNF655 ZNF667 ZNF7 ZNF705A ZNF766 ZNF778 ZNF789 ZNF821 ZP2 ZSCAN10 ZSCAN22 ZSCAN23 ZSCAN32 ZSWIM8
Column: vdae023_suppl_supplementary_table_s4.xlsx-Sheet1-DIPG-729

Genes (795): ABCA7 ACACB ACAD9 ACBD3 ACE ACTA1 ACTL10 ACTL7B ADAM2 ADAMTS13 ADAMTS20 ADAMTSL1 ADCYAP1 ADGRE2 ADGRF5 ADM ADRA1A ADSL AGA AGO1 AGXT2 AKAP10 ALDH1A2 ALOX12 ALOX5AP ALX1 ALX3 ALX4 ANAPC11 ANGPT1 ANK2 ANKRD18B AP1M2 APCS APOBEC1 APOH APOM ARHGAP17 ARHGAP19 ARHGAP29 ARL5A ARMH4 ARPC2 ARSI ASPRV1 ATG4B ATOH1 ATP11B ATP1A4 ATP2A1 ATP2B4 ATP9B ATXN2L AXIN2 B4GALNT2 B4GALT7 BABAM2 BAK1 BARHL1 BARHL2 BARX2 BBS1 BCL11A BCL6 BDNF BHLHE22 BLTP3A BMP4 BNC1 BNC2 BNIP1 BOC BPTF C19orf18 C1QTNF7 C1S C2 C21orf58 C4BPA CA14 CABS1 CAMSAP3 CAMTA1 CAPN11 CAPN12 CAPZA3 CASP10 CATSPERZ CC2D1B CCDC144A CCDC82 CCM2L CCN6 CCNO CD14 CD22 CD37 CDC42 CDX2 CELSR3 CES3 CFAP20DC CHD8 CHID1 CHMP7 CHODL CINP CLASRP CLCN7 CLDN11 CLDN22 CLDN5 CLIC5 CLIP1 CLPB CLPS CLPTM1L CNDP2 CNR1 COL4A4 COPS5 COPS7B COQ9 CORO6 COXFA4L2 CPAP CPNE7 CRACDL CRB3 CREM CUL4A CUL7 CWF19L1 CXCR4 CYP11A1 CYP1B1 CYP26A1 CYP26B1 CYP2D6 CYP4B1 DAZL DBX1 DCC DCLRE1C DDR1 DDX55 DHRS9 DHX15 DHX9 DKK2 DLX1 DLX5 DLX6 DMRT1 DMRT2 DMRTA2 DNAH14 DNAJB7 DNASE1L2 DNMT1 DOHH DPEP2 DPEP3 DPRX DPYSL4 DQX1 DSP DUS1L DUSP10 DUSP22 EBF2 EBF3 EDRF1 EFNA3 EGR3 EIF2A EIF3A EIF3B EIF3D EIF3E EIF5B ELAC2 ELL3 ELMO2 EMC1 EMC10 EME1 EMX1 EMX2 EOMES EPB41L5 ERCC3 ERG ESR1 ESR2 ESRP1 ESRRG ETF1 EVX2 EYA4 FAM107B FAM209A FAM209B FASTKD4 FAT4 FBF1 FBXL12 FBXL13 FBXW9 FCGBP FCRL1 FDXR FERD3L FEZF1 FEZF2 FLAD1 FLI1 FLNC FLRT2 FLT1 FLT3 FOXA2 FOXB1 FOXB2 FOXC1 FOXC2 FOXD3 FOXE1 FOXG1 FOXI2 FOXI3 FOXL1 FOXL2 FOXL2NB FOXQ1 FRMD4A FUT5 FZD10 FZD2 FZD7 GABRR1 GAD1 GAD2 GARIN5A GATA3 GATA4 GATA6 GBA2 GCM1 GCM2 GCNT1 GCNT2 GCNT7 GDF6 GFI1 GFRA2 GHITM GK2 GLB1L GMPPA GNAT3 GNG2 GOLGA3 GON4L GPATCH1 GPC6 GPR141 GPR6 GPR62 GPR65 GPRC5B GPRC5C GRM6 GSC GSDMB GSN GSX2 GTF2H5 H2AC1 H2AC16 H2BC1 H3-4 HAND1 HAND2 HBE1 HBG1 HDAC9 HECTD3 HES3 HMX2 HMX3 HNF1B HNF4G HNRNPC HNRNPL HNRNPM HOXA1 HOXA10 HOXA11 HOXA13 HOXA4 HOXA9 HOXB3 HOXB4 HOXB5 HOXB6 HOXB7 HOXB8 HOXC10 HOXC12 HOXC5 HOXC9 HOXD1 HOXD10 HOXD12 HOXD13 HOXD3 HOXD9 HPS1 HPSE2 HRAS HS3ST3B1 HSF4 HSPA2 HSPG2 HTR1B HTR3D HTR3E IER3 IFNL4 IGF2BP1 IK IL18RAP IL20RA IMMT INSL4 INSYN2A IPO11 IQCF5 ISL1 ISL2 ITGA2B ITPR1 IZUMO2 KAZALD1 KIF23 KLF4 KLHDC3 KLHDC4 KLHL12 KPNA7 KRT16 KRT27 KRT82 KRTAP4-6 KRTAP9-2 KRTDAP KXD1 LAMB1 LAT LBX1 LBX2 LEF1 LEUTX LHX1 LHX6 LHX8 LHX9 LIN28B LIN37 LMO7 LMX1A LRBA LRRC3C LRRC56 LSM12 LTBP2 LVRN LY6G5B LY6G6C LZTS2 MAB21L2 MACROD2 MAK MARCHF8 MARF1 MAU2 MCM10 MCOLN3 MDFI MECOM MEIOSIN MEOX2 MFF MGAM MKX MLANA MMP1 MMP26 MN1 MROH2B MRPL36 MRPS16 MSH2 MSR1 MTMR14 MTMR9 MTO1 MTUS2 MYB MYG1 MYH1 MYSM1 MYZAP NAA11 NACA2 NADK NAGPA NAPSA NAT1 NCKAP5L NDUFS6 NDUFV1 NEFL NETO2 NFKBID NFYC NIBAN3 NIPAL3 NIPBL NKAIN2 NKX2-1 NKX2-2 NKX2-3 NKX2-6 NKX2-8 NKX3-2 NKX6-1 NLRP12 NOP53 NPC1 NPTX2 NPY NR1H2 NR2E1 NR3C2 NR5A1 NR5A2 NRG4 NRN1 NSD1 NUP188 NUTM1 NUTM2G NXNL2 ODAD3 OLIG3 ONECUT2 OOSP2 OPRM1 OR10H5 OR13C8 OR2A7 OR3A2 OR51I2 OR5A2 OR7C2 OR9A4 ORC5 ORM2 OSR2 OTP OTX1 OTX2 OXCT2 PABPC1L PAFAH1B1 PARP14 PARPBP PAX1 PAX2 PAX6 PAX9 PCBP3 PCCB PCIF1 PCNT PDE11A PDE6C PDGFA PDPN PDPR PDX1 PGK2 PHC3 PHF2 PHOX2A PHOX2B PIGS PIK3AP1 PITX2 PLCZ1 PLIN4 PMPCA PMPCB PMS1 PMS2 POLA2 POLH PON1 PON3 POU4F1 POU4F2 POU4F3 PPEF2 PPIAL4G PPIE PPP1R12A PPP1R14D PPP2R1A PPP2R2A PPP6R3 PPRC1 PRAME PRDM12 PRDM13 PRDM14 PRDM6 PRKACA PRLR PRMT8 PROB1 PRPF40B PRPH PRR15 PRR22 PRSS3 PRSS55 PSMD14 PTCD3 PTCRA PTGER4 PTK2 PTPRB QTGAL QTRT2 RAB11FIP1 RAB32 RAB34 RAE1 RALGDS RASSF1 RBBP5 RBM17 RBM39 RCAN3 RCN1 RELA RFX4 RGS20 RIOK1 RIPK4 RMDN2 RNASE11 RNASE12 RNF167 RNF17 RNF43 ROPN1B RPGRIP1 RPP25 RREB1 RRP1 RSPH6A RUNX2 RUNX3 S1PR4 SACK1B SACK1H SAMHD1 SAP130 SART3 SATB2 SCIMP SDR42E1 SEC16A SELE SERAC1 SERF2 SERPINB3 SERPINB4 SERPINB7 SFMBT2 SHANK1 SHH SHISA3 SHMT1 SHOC1 SHOX2 SIM1 SIRT2 SIX1 SIX6 SKOR1 SKOR2 SLC16A11 SLC18A3 SLC19A3 SLC25A10 SLC25A30 SLC25A31 SLC25A41 SLC29A2 SLC2A4RG SLC30A5 SLC35G2 SLC3A1 SLC68A1 SLC6A13 SLC6A16 SLC6A2 SLC6A20 SLC6A4 SLC6A5 SLFN12L SLFN13 SLU7 SMCO1 SMIM31 SMYD3 SNIP1 SNRNP200 SNRPC SOX14 SOX17 SP8 SP9 SPAG6 SPATA31G1 SPATA7 SPIRE1 SPRR2A SRP68 ST7L STAG3 STATH STEAP2 STK3 STRA6 SULF1 SULT2A1 SUN3 SUPT5H SYK SYTL1 TADA3 TAF6 TAFA4 TAL1 TARM1 TARP TBC1D8 TBR1 TBX15 TBX18 TBX2 TBX20 TBX3 TBX4 TBX5 TBXT TCF7L2 TCP10L TEX101 TFAP2A TFAP2B TFAP2C TFAP2D TGFBR3 TGFBR3L THADA THBD THOC5 THOP1 THSD7B TIGD3 TIMD4 TIMM50 TJAP1 TLX3 TMCO6 TMEM150B TMEM171 TMEM184A TMEM200B TMEM204 TMEM219 TMEM59 TMEM89 TMPRSS12 TNFAIP6 TNFAIP8 TNFRSF10D TNFRSF17 TNFSF14 TNS4 TRABD2A TRAP1 TRAPPC9 TRAT1 TRH TRIL TRIM22 TRIM34 TRIML1 TRIML2 TRIOBP TRMT44 TRPV1 TSNAXIP1 TSPYL5 TTC3 TTPAL TUBG2 TWIST1 TXNRD1 UBAP2 UBE3C UBQLNL UBR4 UCN UGT1A6 ULBP1 UNC5D UQCRHL URI1 UROS USHBP1 USP19 UTP25 VARS2 VASP VAX1 VHLL VPS16 VSTM1 VSX1 VSX2 WAPL WDR55 WDR90 WFDC2 WIPI2 WNK4 WNT16 WSCD2 WT1 WWTR1 XPNPEP3 YARS1 YY1AP1 ZAN ZC3H14 ZFP1 ZIC1 ZIC2 ZIC4 ZIC5 ZNF114 ZNF117 ZNF12 ZNF24 ZNF286A ZNF302 ZNF317 ZNF320 ZNF382 ZNF43 ZNF492 ZNF541 ZNF559 ZNF559-ZNF177 ZNF562 ZNF577 ZNF586 ZNF667 ZNF668 ZNF7 ZNF761 ZNF778 ZNF80 ZNF821 ZPBP2 ZSCAN32 ZSCAN5B
Column: vdae023_suppl_supplementary_table_s4.xlsx-Sheet1-DIPG-733

Genes (811): AASDH ABCC1 ABCF2 ACACA ACACB ACAD8 ACAD9 ACBD3 ACE ACIN1 ACTA1 ACTBL2 ACTL7B ACTR8 ADA2 ADAM2 ADAMTS13 ADAMTSL1 ADGRF5 ADIPOR1 ADM ADRA1A ADSL AFF3 AGA AGBL1 AGO1 AGXT2 AKAP10 AKR1D1 ALDH1A2 ALOX12 ALOX5AP ALPI ALX1 AMBRA1 ANAPC4 ANGPTL3 ANKHD1 ANKHD1-EIF4EBP3 ANKRD30BL ANKRD36 ANKRD6 ANKRD61 ANKS3 ANKUB1 ANXA2R AP1M2 AP3M2 APLP2 APOBEC1 APOL5 APOM ARHGAP17 ARHGAP25 ARHGEF10L ARK2C ARMH4 ARPC2 ARRDC5 ASPRV1 ATAD3B ATG14 ATG4B ATIC ATP11B ATP13A2 ATP2A1 ATP2B4 ATXN2L AVIL B4GALNT2 B4GALT7 BABAM2 BAK1 BANP BAP1 BARHL1 BARHL2 BBS1 BBS9 BCL2L10 BCL6B BNC2 BNIP1 BOC BPTF BRK1 BTNL8 BUB1B C17orf67 C1QTNF7 C1S CA5A CAMKK2 CAMTA1 CAPN11 CAPRIN2 CAPZA3 CARD8 CASP10 CASP2 CASP8 CATSPERB CATSPERG CATSPERH CATSPERZ CC2D1B CCDC82 CCDC91 CCN6 CCNL2 CCNY CD14 CD37 CDKL2 CDS2 CELSR3 CERK CERS5 CES3 CFAP20DC CFAP91 CFHR2 CHID1 CHMP7 CHODL CLDN11 CLDN22 CLDN5 CLDN8 CLEC2A CLEC4C CLIC5 CLIP1 CLPS CLRN1 CLSTN3 CNDP2 CNOT10 COL18A1 COL24A1 COL2A1 COP1 COPS5 COPS7B COQ9 CORO2A CORO6 COX7B2 COX8C COXFA4L2 CPAP CPNE1 CPNE7 CPNE8 CPSF1 CPSF6 CPT1C CR2 CRACD CRACR2B CRB3 CRYBA2 CSNK2A3 CST11 CTAGE1 CUL4A CUL7 CXCR4 CYP11A1 CYP11B2 CYP26B1 CYP27B1 CYREN DAGLB DBNL DBX1 DCLRE1C DDAH2 DDR1 DDX11 DGCR8 DGKE DHRS9 DHX15 DHX33 DLG2 DLG4 DMRT1 DMRTA2 DNAH17 DNAH3 DNAJB7 DNAJC22 DNASE1L2 DNMT1 DPEP2 DQX1 DRC9 DRD2 DSG1 DVL2 DYNC2I1 ECHDC2 EFCAB6 EFNB2 EGR3 EIF2A EIF3A EIF3B EIF3D EIF3E EIF4E3 EIF5B EMC1 EME1 ENAH ENTPD4 EOMES EPHX2 EPN3 ERBIN ERCC3 ERG ERVV-1 ESAM ESR1 ESR2 ESRRG ETF1 EVA1B EXOC2 EXOSC9 FAH FAM149A FAM149B1 FAM170B FAM193B FAM209A FAM209B FAM20A FASTKD4 FAT4 FBF1 FBRS FBXL12 FBXL13 FBXL5 FBXO10 FBXO42 FBXW11 FBXW9 FCHSD1 FDXR FERD3L FKBP15 FLAD1 FOXB2 FOXD4L1 FRMD1 FRMD4A FRMD4B FRMPD2 FUT5 FYRD1 FZD10 FZD2 GABRR1 GALNT3 GAPVD1 GARIN4 GARNL3 GARRE1 GATA3 GBA2 GBX2 GCM2 GCNT1 GCNT2 GCSAML GDA GDNF GFI1 GFRA2 GGN GGT7 GHITM GIGYF2 GIMAP7 GJB2 GK2 GLB1L GM2A GNAT3 GNG2 GON4L GP5 GPR141 GPR27 GPR35 GPR62 GPR65 GRAMD1A GREB1 GRID2IP GRM6 GSDMB GSDMC GSN GSX2 GTF2H5 H1-3 H2AC1 H2AC16 H2BC1 H2BC13 H2BC18 H3C10 H3C13 HAVCR1 HCLS1 HDAC9 HECTD3 HES3 HNRNPF HNRNPL HNRNPM HOXA5 HOXB3 HOXB5 HOXC5 HOXD3 HOXD4 HPS3 HRH1 HS3ST3B1 HSF4 HSPA2 HTR1B HTR3D IDO2 IFNL4 IGSF5 IKBKB IL16 IL18BP IL18RAP IL23R IL2RA IL31RA IL37 INSL4 INSYN2A INTS3 IPO11 IQCF5 IRAG1 ITGA2B ITGAE ITPR1 ITPRID1 ITSN1 IVD IVNS1ABP JMY KAT14 KAZALD1 KCNG3 KCTD1 KDM2A KDM2B KDM4E KDM8 KHDC3L KIAA1217 KIDINS220 KIF23 KIF6 KL KLC1 KLF17 KLF2 KLF4 KLHL18 KPNA7 KRABD3 KRI1 KRT27 KRT36 KRT37 KRT82 KRTAP19-3 KRTAP19-5 KRTAP19-6 KRTAP20-3 KRTAP24-1 KRTAP26-1 KRTAP6-2 KRTAP8-1 KRTAP9-2 L1TD1 LARS1 LBX1 LCP1 LDHA LECT2 LEUTX LHX6 LHX8 LMO7 LOXHD1 LRBA LRRC3C LSM12 LTN1 LVRN LY6G5B LYG1 LZTS2 MAB21L2 MACROD2 MAK MAL MANSC4 MAP3K13 MAP3K7CL MARCHF8 MARF1 MCM10 MCM3AP MDFI MED25 MEIOSIN MEOX2 METTL3 MGAM MMP1 MMP26 MN1 MROH8 MRPS16 MRRF MRTFA MSH2 MSR1 MT1HL1 MTA3 MTFR1 MTMR10 MTMR14 MTMR7 MTNR1B MTO1 MTUS2 MYB MYZAP NAA11 NAA60 NACA2 NADK NAGPA NAPSA NAT1 NBEAL2 NCKAP5L NDST2 NDUFS6 NECAP2 NETO2 NEURL3 NFASC NFATC2IP NIPBL NKAIN2 NKX2-2 NLRP3 NLRP7 NODAL NOP53 NPC1 NR1I3 NR2E1 NR5A1 NRN1 NSD1 NSD2 NXNL2 ODAD3 ODF1 OOSP2 OR10G4 OR13C8 OR2A12 OR2A7 OR2AG2 OR2K2 OR2Y1 OR4D9 OR51I2 OR6M1 OR9A4 OSBPL7 OTP OTX1 PAX6 PBRM1 PCBP2 PCCB PCED1B PCIF1 PDGFA PDPR PDZD2 PEAR1 PHAF1 PHC3 PHF12 PHF2 PHOX2B PIK3AP1 PKDREJ PLA2G2F PLCL2 PLCZ1 PLD3 PLEKHG4B PLIN2 PLIN4 PMP22 PMPCB PMS1 PMS2 PNOC POC5 POLH POLR1A POLR2M POM121 PON1 PON3 POPDC2 POTEE PPBP PPEF2 PPFIA1 PPFIBP1 PPIE PPP1R12A PPP1R14D PPP1R8 PPP2R1A PPP2R5D PPT1 PRAME PRDM12 PRDM13 PRDM14 PRDM8 PRH2 PRKACA PRLR PRMT8 PROB1 PROCA1 PRPF40B PRPH PRR15 PRR18 PRSS53 PRSS55 PSEN1 PTCD3 PTGER4 PTK2 PTK7 PTPRA PTPRB PTPRM QTGAL QTRT2 RAB11FIP1 RAB19 RAB34 RALGDS RASAL2 RASSF10 RBFOX1 RBM22 RBM39 REC114 RELA RETSAT RFX4 RIOK1 RIOK3 RIPK4 RMND5B RNASE11 RNASE12 RNF17 RNF19A ROBO3 ROPN1B RPGRIP1 RPP25 RREB1 RRN3 RRP1 RUBCN RUSF1 RYR2 SACK1A SACK1H SAMHD1 SAP130 SART3 SATB2 SBNO1 SDHA SELE SERAC1 SERPINA10 SERPINB13 SERPINB5 SFMBT2 SFXN5 SHANK1 SIM1 SIRT2 SIX5 SKOR1 SLC11A2 SLC14A2 SLC16A11 SLC22A12 SLC23A2 SLC25A26 SLC27A6 SLC2A9 SLC30A5 SLC3A1 SLC47A1 SLC5A4 SLC6A16 SLC6A2 SLCO1B3 SLTM SMCO1 SMYD3 SNIP1 SNRNP200 SNTG2 SOAT1 SORBS2 SOX14 SP5 SPATA25 SPATA31D1 SPATA45 SPINT2 SPIRE1 SPMIP10 ST6GAL1 ST7L STAG3 STAT5A STATH STEAP2 STK17B STK3 STRA6 SUN3 SYCP2L SYNPO2L SYTL1 TACSTD2 TADA3 TAFA4 TARP TAS2R40 TBC1D8 TBR1 TBX20 TBXT TCEA3 TEAD3 TEKT5 TET1 TET2 TEX10 TEX101 TFAP2A TFG TFIP11 TGFBR3 TGFBR3L THADA THOC5 THOP1 THSD1 THSD4 THSD7B TIMD4 TMC6 TMCO6 TMEM150B TMEM163 TMEM17 TMEM200B TMEM45B TMEM59 TMEM89 TMPRSS12 TNFAIP6 TNFAIP8 TNFRSF11A TNFRSF17 TNFRSF9 TNIP2 TNP2 TNS4 TOX2 TPM3 TPO TRABD2A TRAPPC10 TRAPPC9 TRERF1 TRH TRIL TRIM58 TRIML1 TRIML2 TRMT1 TRMT44 TRPV5 TRPV6 TTC3 TTC7A TTLL5 TTN TTPAL TUBG2 TVP23B TXNRD1 UBAC2 UBAP2 UBE3B UBR4 UCN UGT1A10 UGT1A6 UGT1A7 ULBP1 UNC5D UQCRHL UROS USP19 USP36 USP42 UTP4 VARS1 VARS2 VPS16 VPS25 VSX1 WASHC2C WDFY4 WDR82 WDR90 WDR91 WFDC2 WFS1 WNK4 WNT16 WTAP WWTR1 XPNPEP3 XRRA1 YARS1 YY1AP1 ZBTB18 ZC3H18 ZC3HAV1 ZIC4 ZMYM2 ZNF114 ZNF202 ZNF320 ZNF382 ZNF384 ZNF492 ZNF541 ZNF586 ZNF638 ZNF655 ZNF687 ZNF699 ZNF7 ZNF713 ZNF732 ZNF766 ZNF778 ZNF80 ZNF821 ZNF839 ZP2 ZSCAN23 ZSCAN32 ZSWIM8
Column: vdae023_suppl_supplementary_table_s4.xlsx-Sheet1-DIPG-734

Paper: PMC10926944 (part 9 of 10)
